Paper: PMC4110735
Source: Rummagene, which extracts columns of genes from supplementary tables. Genes are given as human symbols even where the study used another organism, and not in the table's order.

Column: 1471-2105-15-S7-S10.pdf-8-Dataset
Genes (6): DIO3 DIO2 UBA7 MAB21L3 CENPX ACKR2
